Paper: PMC12080063
Gene lists read by software from the paper's tables and supplementary files (Rummagene). Names were converted to human gene symbols, whatever the organism studied; row order is not kept.

Column: 12882_2025_4118_MOESM3_ESM.docx-1-Supplemental_Table_2_Reported_Pathogenic_Variants_and_Variants_of_Unknown_Significance_1
Genes (7): THBD, PLG, ADAMTS13, CFH, CFI, C3, CFHR2
